Paper: PMC3570299
Source: Rummagene, which extracts columns of genes from supplementary tables. Genes are given as human symbols even where the study used another organism, and not in the table's order.

Column: 1471-2350-13-90.nxml--Gene
Caption: 38 fasting glucose/T2D-associated SNPs were available for analysis in mothers and children, respectively (Table **1**)  Genetic variants related to fasting glucose concentration and type 2 diabetes examined in this studyADAMTS9ADCY5ADIPOQADRA2AC2CD4BCDC123/CAMK1DCDKAL1CDKN2A/BCOX2CRY2DGKB/TMEM195FADS1FTOG6PC2GCKGCKRGLIS3HHEX-IDEHNF1BIGF2BP2JAZF1KCNJ11KCNQ1MADDMTNR1BNOTCH2PPARGPROX1SLC2A2SLC30A8TCF7L2THADATSPAN8/LGR5WFS1
Genes (29): PPARG, NOTCH2, MT-CO2, C2CD4B, FADS1, JAZF1, GCKR, IGF2BP2, KCNQ1, G6PC2, GLIS3, GCK, WFS1, MADD, CRY2, PROX1, FTO, TCF7L2, ADIPOQ, HNF1B, KCNJ11, SLC30A8, ADAMTS9, ADRA2A, ADCY5, THADA, MTNR1B, CDKAL1, SLC2A2
